Paper: PMC11903584
Source: Rummagene, which extracts columns of genes from supplementary tables. Genes are given as human symbols even where the study used another organism, and not in the table's order.

Column: 438_2025_2226_MOESM2_ESM.xlsx-Table_S1-Supplementary_Table_S1_Primers_that_were_used_for_qRT-PCR
Genes (12): CCND3, CSNK1D, CYB5D2, DEK, DET1, GKAP1, IFI27L2, LMO1, PRSS27, TEAD1, TEAD2, YAP1

Column: 438_2025_2226_MOESM10_ESM.xlsx-Table_S7-1-Unnamed_38
Genes (244): ABCD3, ABLIM2, ACAP3, ACSF2, ACSL4, ADAT2, ADGRG1, AFMID, AHCTF1, AKT1, AKT1S1, ALKBH7, AMBRA1, ANAPC4, ANKRD13C, ANXA2, AOPEP, APBB3, APC, ARHGEF19, ARK2N, ARMC10, ATG13, ATG4A, ATP9B, AURKA, AURKAIP1, BECN1, BORA, BTBD7, C17orf75, C2CD2L, C9orf85, CACNA1H, CAMK2G, CBARP, CCDC186, CCDC24, CCND3, CELF1, CEP164, CEP44, CEP83, CFAP69, CLMB, CMTR2, CNOT8, COMMD9, CPNE7, CPVL, CSGALNACT2, CSNK1D, CT45A5, CT45A8, CTSB, CYRIB, DAG1, DCAF6, DCLRE1B, DCUN1D4, DDX24, DDX3X, DEDD, DGUOK, DMKN, DNM3, DST, DUSP16, DYSF, EFCAB7, EIF4ENIF1, ELL, ELOB, ELOC, ELP1, ENOSF1, ERMP1, FAAP20, FAHD2A, FAM219B, FAM24B, FANCI, FBXO38, FPGS, FURIN, GINS4, GMNN, GOLGA7, GPCPD1, GREB1L, GSDME, HAGHL, HARS2, HDAC6, HJURP, HPS4, HROB, IFT122, IFTAP, IKBIP, IL17RC, IP6K2, ISY1-RAB43, KARS1, KDM1B, KDM2A, KDM5B, KIAA0586, KIF13A, KIF16B, KIF23, KLC1, KLF6, KLHDC4, KLHL42, KTN1, LDB1, LETMD1, LITAF, LRRFIP1, LTBP4, MACIR, MADD, MAP7D1, MCF2L, MDM2, MECOM, METTL23, MORC2, MPHOSPH9, MPI, MPV17, MRPL55, MST1R, MZF1, NACC2, NAF1, NBPF15, NCAPG2, NCOR1, NFIC, NFKB2, NIPA2, NLGN2, NOD1, NUB1, NUDT4, OS9, P3H2, PAQR6, PAXX, PCMT1, PDLIM5, PHC3, PHETA1, PHF3, PIGT, PKD1, PKM, PLAUR, PLPPR2, PLXNB1, PM20D2, PNPLA6, POLA1, POLL, POLR2J3, POLR3A, PPP1R11, PPP6R3, PPT2, PRKAA2, PRPSAP2, PRRC2C, PSIP1, PSRC1, PWWP2A, RANBP17, RBM12B, RBM7, RELCH, RNF135, RPAIN, SCYL1, SENP7, SHISA5, SLC15A4, SLC25A16, SLC25A19, SLC29A1, SLC2A13, SLC37A3, SLC68A1, SMARCA1, SNX14, SPG11, SRP9, SRSF6, SSH1, SSH2, ST7, STRA6, SUGP2, SYNPO, TAF11, TAF2, TAGLN2, TBC1D3I, TBC1D3L, TEAD1, TEAD2, TFR2, TIPIN, TMEM161B, TMEM64, TNK2, TOPBP1, TPI1, TXNRD2, UQCRB, USB1, VPS13B, WAC, WDR90, XRCC3, YAP1, YDJC, YLPM1, ZBTB25, ZBTB7B, ZCCHC10, ZMYM3, ZNF165, ZNF195, ZNF395, ZNF410, ZNF417, ZNF419, ZNF544, ZNF600, ZNF687, ZNF695, ZNF706, ZRANB2

Column: 438_2025_2226_MOESM10_ESM.xlsx-Table_S7-2-Unnamed_28
Genes (115): ACAP3, ACTMAP, ADAMTSL4, ALKBH2, ANKRD11, ANKZF1, ARL6IP5, ASL, ATP2C2, BACE1, BAIAP3, BBS7, BRWD1, C1S, C21orf58, C5orf24, CCS, CD160, CDHR4, CEP164, CEP192, CLCN7, CNOT6, CSNK1A1, CSTF3, CZIB, DAXX, DDX50, DENND3, DIPK1B, DNA2, DRICH1, DUSP6, ECSIT, ESYT2, FASTK, GALT, GCDH, GPAT2, GRHL3, GRIK1, GTPBP3, HHIPL2, HMGN3, HTT, ICAM3, IK, IQCN, JMJD7, KBTBD2, KIRREL3, KMT5A, KRI1, LAGE3, LMAN1L, MAMDC4, MAPRE3, MEIOB, METTL5, MIIP, MOK, MSLN, MTMR11, MVD, MYH10, MYO6, NAALAD2, NDST2, NDUFC2, NKTR, NLE1, NUDT13, NUP214, P4HTM, PARP10, PDCD2, PDE8A, PEX16, PGAP3, PHF6, PKIG, PORCN, PPP1R13B, PRAP1, PROC, PROSER3, PRR14, PTAR1, PZP, RAB2B, RAB6B, RCN2, RDM1, RNF40, RYR3, SCYL3, SETD4, SLC51A, SLC6A16, SSTR1, THBS3, TMEM67, TMEM94, TPGS2, TRAIP, TSPAN31, TUBB3, U2AF1, ULK1, URM1, WDR24, WIPI1, ZDHHC16, ZNF100, ZNF175
